Paper: PMC11883997
Gene lists read by software from the paper's tables and supplementary files (Rummagene). Names were converted to human gene symbols, whatever the organism studied; row order is not kept.

Column: 13287_2025_4231_MOESM1_ESM.docx-0-Gene_human
Genes (11): ACTN3 GATA4 HK2 LDHA MFN2 NANOG NKX2-5 OPA1 POU5F1 SOX2 TNNT2

Column: 13287_2025_4231_MOESM1_ESM.docx-1-Gene_human
Genes (10): CTSK FABP3 LPL MFN1 MYH6 PDK1 SLC2A1 TFAM TPI1 UCP3

Column: 13287_2025_4231_MOESM1_ESM.docx-2-Gene_human
Genes (9): ACACB ACSL3 CPT1A GAPDH LAMP1 LAMP2 PPARG SQSTM1 TFEB
